Paper: PMC11011897
Gene lists read by software from the paper's tables and supplementary files (Rummagene). Names were converted to human gene symbols, whatever the organism studied; row order is not kept.

Column: ijms-25-03704.nxml-Table_2-Hub_Proteins_in_the_HCC_Group
Genes (20): ALB, C3, CLU, COL1A1, COL4A1, COL4A2, COL6A2, CP, FBN1, FGA, FGB, FGG, FN1, HP, HSPG2, KRT6A, LAMA2, LAMA5, LAMB1, TF
